Gene lists read by software from the paper's tables and supplementary files (Rummagene). Names were converted to human gene symbols, whatever the organism studied; row order is not kept.

Genes (5): ABCB1 CYP2B6 CYP3A4 IL2 IL4
Column: main.nxml--Gene_function_pathway
Caption: 0.04. Allele, genotype frequencies and statistical analyses for these five SNPs are displayed in **Table 4**  Allele and genotype frequencies of variants showing statistically significant genetic association with immunologic outcomeA2/A2 (%)IL2IL4ABCB1CYP3A4CYP2B6

Paper: PMC9427971
